Paper: PMC4086275
Source: Rummagene, which extracts columns of genes from supplementary tables. Genes are given as human symbols even where the study used another organism, and not in the table's order.

Column: elife03080.nxml--Protein_names
Caption: Ribosomal proteins of the Pf60S subunitDOI: http://dx.doi.org/10.7554/eLife.03080.011uL2uL3uL4uL5uL6eL6eL8uL13eL13uL14eL14uL15eL15uL16uL18eL18eL19eL20eL21uL22eL22uL23uL24eL24eL27eL28uL29eL29uL30eL30eL31eL32eL33eL34eL36eL37eL38eL39eL40eL41eL43eL44
Genes (40): RPL26, RPL27, RPL31, RPL15, RPL7A, RPL41, RPL23, RPL18, RPL23A, RPL30, RPL19, RPL7, RPL39, RPL35A, RPL14, RPL21, RPL36, RPL10, RPL35, RPL6, RPL38, RPL9, RPL32, RPL3, RPL8, RPL5, RPL13, RPL24, RPL13A, RPL11, RPL17, RPL4, RPL27A, RPL37, RPL37A, RPL29, RPL22, RPL28, RPL34, RPL18A
